Paper: PMC4777592
Gene lists read by software from the paper's tables and supplementary files (Rummagene). Names were converted to human gene symbols, whatever the organism studied; row order is not kept.

Column: pone.0150836.s008.xls-Group_C3_or_SHH-Unnamed_0
Caption: TPC population isolated from SmoA1 PTEN+/+ resemble SHH driven c3 subtype of human medulloblastoma (**S3 Table**)  Table shows leading edge genes that were used to perform PCA analysis and examine the similarity between the human MB sub classified tumors and CD15+ CSCs derived from SmoA1 PTEN+/+ Mouse MB.(XLS)  Click here for additional data file
Genes (22): BARD1 BCHE CXCR4 FLRT2 GMPS GPX7 HMG20B LAMC1 LAP3 MDFIC MICAL1 NAP1L1 NDP PDLIM3 PGM1 PTCH1 RAB13 RCBTB2 RPL35A RPS8 SDC2 SHROOM2

Column: pone.0150836.s008.xls-Group_C6-Unnamed_0
Genes (9): BAMBI CEP112 EPHA3 GRB10 JAM2 PDLIM4 PMP22 WIF1 ZC3HAV1

Column: pone.0150836.s008.xls-Group_C1-Unnamed_0
Genes (26): CCT3 EIF2B3 EIF4EBP1 EMP2 EPRS1 GART LARP1 LDHA LYPLA1 MRPL15 MYC PABPC1 PALMD PDIA5 RAN RARS1 RPL12 RPL8 RPLP0 RPS12 RPS18 RPS2 SEPHS2 TKT TRAP1 WBP11

Column: pone.0150836.s008.xls-Group_C5-Unnamed_0
Genes (15): AMOTL2 ARID4A ELAVL1 FZD1 GORASP2 HK2 HMGN3 ISOC1 LAPTM4B MXRA7 PCK2 PPIG PRDX1 SNTB2 WARS1

Column: pone.0150836.s008.xls-Group_C4-Unnamed_0; pone.0150836.s008.xls-Group_C2-Unnamed_0
Genes (26): CCNG1 ESD HDAC1 NOP53 NPM1 PABPC1 RNF13 RPL10A RPL12 RPL14 RPL15 RPL17 RPL30 RPL35A RPL37 RPL5 RPL9 RPLP0 RPS12 RPS15A RPS18 RPS2 RPS25 RPS27 RPS8 TLK1

Column: pone.0150836.s008.xls-CBL_normal_cerebellum-Unnamed_0
Genes (13): ADGRA3 CSTF3 EFS HMGB2 HMGN2 ITGB1 MCM7 ODC1 RACGAP1 RPL19 TIMELESS TOP2A WEE1
